Paper: PMC12852028
Source: Rummagene, which extracts columns of genes from supplementary tables. Genes are given as human symbols even where the study used another organism, and not in the table's order.

Column: fmed-12-1728944.nxml-Table_1-Potential_targets
Genes (8): HMGA1, IL6, NLRP3, NR1D2, NRF1, PPARG, SIRT6, SP1
